Paper: PMC12502492 (part 1 of 3)
Source: Rummagene, which extracts columns of genes from supplementary tables. Genes are given as human symbols even where the study used another organism, and not in the table's order.

Column: 13046_2025_3537_MOESM1_ESM.xlsx-Signature_1-ENSEMBL
Genes (460): ABCA12, ABCC3, ABR, ACER3, ACLY, ACSL5, ADAM10, ADAMTS1, ADGRF4, ADIRF, ADM, AGA, AHCYL1, AHNAK2, AKR1B1, AKR1C2, ALCAM, ALDH1A3, ALDH2, ALDOC, ALG5, AMOTL1, ANXA5, AP1G1, APCDD1, APOBEC3C, APRT, AQP1, AREG, ARHGEF10L, ARPC3, ARSA, ATP11A, ATP5MC3, ATP6V1B2, ATP6V1F, AVPI1, B3GALT5, B4GALT1, BAMBI, BCR, BHLHE40, BIN1, BIRC2, BIRC3, BMP2, BNIP3L, BRD2, C12orf75, C1orf116, C22orf39, C2CD4A, C3, C8orf58, CA12, CA2, CAPN6, CAT, CCDC25, CCL20, CCNC, CCND1, CCNI, CD24, CD276, CD68, CDA, CDCP1, CDK10, CES2, CFAP251, CFB, CHD3, CHST15, CLMB, CLUH, CMIP, CNN2, CNOT7, COL4A4, CORO1C, COX5A, COXFA4L2, CREB3, CRTAP, CRYAB, CRYL1, CSNK2B, CTSH, CXCL14, CXCL16, CXCL17, CXCR4, CYP3A5, CYTH2, DARS1, DBI, DDIT4, DDIT4L, DEF8, DEFB1, DEGS1, DHRS13, DHX38, DLC1, DLX5, DLX6, DNAJA1, DNAJC15, DNER, DPP4, DRAM1, DUSP4, DUSP5, DYNC1LI2, EEF1A1, EEF1B2, EFHC1, EGFR, EGLN3, EHD1, EIF1AX, EIF2S3, ELP3, ERMP1, ERO1A, EXTL3, FAM8A1, FBLN1, FBLN2, FBXO22, FDFT1, FERMT1, FGFBP1, FGFR4, FN1, FOSL2, FOXO1, FOXQ1, FRMD6, FTH1, G0S2, GAN, GASK1B, GCNT3, GDA, GJA1, GJB2, GLG1, GLS, GNE, GOT2, GPCPD1, GSR, GSTP1, GTF2A2, GULP1, HDGF, HDHD2, HGD, HILPDA, HIPK3, HK1, HKDC1, HLA-A, HLA-C, HLF, HMGCS1, HNF1B, HNMT, HS3ST1, HSBP1, ID3, IER3, IER5L, IGFBP4, IL1R2, IL1RN, IL4R, INPP5D, INSIG1, IRS1, ITGA2, ITGA3, ITGA5, ITGA6, ITGB2, ITGB6, ITM2B, KCNN4, KIF26B, KIT, KLHL13, KLHL9, KNOP1, KRT15, KRT17, KRT6A, KRTCAP3, LAD1, LAMA4, LAMB3, LAMC2, LAMP1, LCN2, LEPROTL1, LGALSL, LMAN2, LMTK3, LOXL2, LPCAT1, LRATD1, LRG1, LSM7, LYPD3, MAP2K2, MARK4, MARVELD1, MDM2, MED4, MET, METAP1, METTL9, MFAP3L, MIMS1, MKNK2, MMP15, MMP7, MPDU1, MPRIP, MPZL2, MRPL42, MRPL57, MRPS21, MSMO1, MST1R, MT1A, MT1X, MTIF3, MTMR6, MUC5AC, MUC5B, MVP, MYEOV, MYH10, MZT2B, N4BP2L2, NBEA, NCALD, NCOR1, NECTIN1, NEIL2, NEU1, NFKBIA, NFKBIZ, NFX1, NHS, NIFK, NKD2, NOP53, NOPCHAP1, NPDC1, NQO1, NTRK2, NUP58, NUPR1, OAZ1, PACSIN3, PADI2, PAN3, PAPOLA, PAQR8, PARM1, PCCA, PCSK9, PDHB, PDHX, PDIA4, PDZK1IP1, PEAR1, PEDS1, PFKFB3, PGM3, PI3, PIGR, PKDCC, PKM, PKP3, PLAUR, PLCB3, PLEKHA2, PLEKHA4, PLIN2, PLIN3, PLK2, PLS3, PMEPA1, POLR1D, POLR2G, POLR2H, POMP, PPM1F, PPP1CB, PPP1R14B, PPP1R14C, PPP1R3B, PPP2CB, PPP2R5C, PPP4R2, PPP6R3, PRDM1, PRDX1, PRELID1, PREX2, PRKAB1, PRKD1, PRRX1, PSCA, PSTPIP2, PTGES, PTPRE, PUDP, PYCR1, RAB12, RAB5A, RACK1, RALB, RARRES1, RBFOX2, RBM26, RBPMS, RDH10, RELA, RELB, RETREG1, RFK, RGS14, RGS5, RHOV, RIN1, RNASET2, RNF145, RPL10A, RPL13, RPL18, RPL21, RPL26, RPL27A, RPL5, RPL7A, RPS19, RPS25, RPS27L, RPS29, RPS3, RPUSD4, RSRC2, S100A14, S100A16, S100A4, S100A6, S100A8, S100A9, S100P, SAA1, SAA2, SAP18, SARAF, SBF1, SCGB2A1, SCO1, SCOC, SEMA4B, SERPINB5, SESTD1, SETD7, SFN, SGCB, SH3GL1, SH3PXD2A, SHPK, SIRPA, SLC25A11, SLC25A37, SLC25A6, SLC27A2, SLC3A1, SLC7A11, SLC7A2, SLC7A5, SLCO4A1, SMAD1, SMU1, SNRPN, SNX1, SOX4, SPAG7, SPATA18, SPG7, SPNS2, SPON2, SPTLC2, SQOR, SRP72, SSR3, STC1, STC2, STK26, STRN4, SYNE2, SYNGR2, SYTL4, TAF1D, TCEAL4, TCF25, TCIM, TGFA, TGM2, THUMPD1, TIMM8B, TKT, TMC5, TMED10, TMED3, TMEM208, TMEM256, TMEM37, TMEM92, TMOD3, TMPRSS13, TNF, TNFAIP1, TNFAIP2, TNFRSF10D, TP53, TPST2, TPT1, TRAPPC2L, TREM1, TSC22D1, TSKU, TTC9, TWIST2, USP10, USP22, USP3, VASP, VCAN, VCP, XBP1, XDH, XPNPEP1, XPO7, YES1, YIPF1, ZBTB18, ZC3H12A, ZDHHC7, ZFP36L1, ZNF276

Column: 13046_2025_3537_MOESM1_ESM.xlsx-Signature_1-SYMBOL
Genes (462): ABCA12, ABCC3, ABR, ACER3, ACLY, ACSL5, ADAM10, ADAMTS1, ADGRF4, ADIRF, ADM, AGA, AHCYL1, AHNAK2, AKR1B1, AKR1C2, ALCAM, ALDH1A3, ALDH2, ALDOC, ALG5, AMOTL1, ANXA5, AP1G1, APCDD1, APOBEC3C, APRT, AQP1, AREG, ARHGEF10L, ARPC3, ARSA, ATP11A, ATP5MC3, ATP6V1B2, ATP6V1F, AVPI1, B3GALT5, B4GALT1, BAMBI, BCR, BHLHE40, BIN1, BIRC2, BIRC3, BMP2, BNIP3L, BRD2, C12orf75, C1orf116, C22orf39, C2CD4A, C3, C8orf58, CA12, CA2, CAPN6, CAT, CCDC25, CCL20, CCNC, CCND1, CCNI, CD24, CD276, CD68, CDA, CDCP1, CDK10, CES2, CFAP251, CFB, CHD3, CHST15, CLMB, CLUH, CMIP, CNN2, CNOT7, COL4A4, CORO1C, COX5A, COXFA4L2, CREB3, CRTAP, CRYAB, CRYL1, CSNK2B, CTSH, CXCL14, CXCL16, CXCL17, CXCR4, CYP3A5, CYTH2, DARS1, DBI, DDIT4, DDIT4L, DEF8, DEFB1, DEGS1, DHRS13, DHX38, DLC1, DLX5, DLX6, DNAJA1, DNAJC15, DNER, DPP4, DRAM1, DUSP4, DUSP5, DYNC1LI2, EEF1A1, EEF1B2, EFHC1, EGFR, EGLN3, EHD1, EIF1AX, EIF2S3, ELP3, ERMP1, ERO1A, EXTL3, FAM8A1, FBLN1, FBLN2, FBXO22, FDFT1, FERMT1, FGFBP1, FGFR4, FN1, FOSL2, FOXO1, FOXQ1, FRMD6, FTH1, G0S2, GAN, GASK1B, GCNT3, GDA, GJA1, GJB2, GLG1, GLS, GNE, GOT2, GPCPD1, GSR, GSTP1, GTF2A2, GULP1, HDGF, HDHD2, HGD, HILPDA, HIPK3, HK1, HKDC1, HLA-A, HLA-C, HLF, HMGCS1, HNF1B, HNMT, HS3ST1, HSBP1, ID3, IER3, IER5L, IGFBP4, IL1R2, IL1RN, IL4R, INPP5D, INSIG1, IRS1, ITGA2, ITGA3, ITGA5, ITGA6, ITGB2, ITGB6, ITM2B, KCNN4, KIF26B, KIT, KLHL13, KLHL9, KNOP1, KRT15, KRT17, KRT6A, KRTCAP3, LAD1, LAMA4, LAMB3, LAMC2, LAMP1, LCN2, LEPROTL1, LGALSL, LMAN2, LMTK3, LOXL2, LPCAT1, LRATD1, LRG1, LSM7, LYPD3, MAP2K2, MARK4, MARVELD1, MDM2, MED4, MET, METAP1, METTL9, MFAP3L, MIMS1, MKNK2, MMP15, MMP7, MPDU1, MPRIP, MPZL2, MRPL42, MRPL57, MRPS21, MSMO1, MST1R, MT-ND3, MT1A, MT1X, MTIF3, MTMR6, MUC5AC, MUC5B, MVP, MYEOV, MYH10, MZT2B, N4BP2L2, NBEA, NBL1, NCALD, NCOR1, NECTIN1, NEIL2, NEU1, NFKBIA, NFKBIZ, NFX1, NHS, NIFK, NKD2, NOP53, NOPCHAP1, NPDC1, NQO1, NTRK2, NUP58, NUPR1, OAZ1, PACSIN3, PADI2, PAN3, PAPOLA, PAQR8, PARM1, PCCA, PCSK9, PDHB, PDHX, PDIA4, PDZK1IP1, PEAR1, PEDS1, PFKFB3, PGM3, PI3, PIGR, PKDCC, PKM, PKP3, PLAUR, PLCB3, PLEKHA2, PLEKHA4, PLIN2, PLIN3, PLK2, PLS3, PMEPA1, POLR1D, POLR2G, POLR2H, POMP, PPM1F, PPP1CB, PPP1R14B, PPP1R14C, PPP1R3B, PPP2CB, PPP2R5C, PPP4R2, PPP6R3, PRDM1, PRDX1, PRELID1, PREX2, PRKAB1, PRKD1, PRRX1, PSCA, PSTPIP2, PTGES, PTPRE, PUDP, PYCR1, RAB12, RAB5A, RACK1, RALB, RARRES1, RBFOX2, RBM26, RBPMS, RDH10, RELA, RELB, RETREG1, RFK, RGS14, RGS5, RHOV, RIN1, RNASET2, RNF145, RPL10A, RPL13, RPL18, RPL21, RPL26, RPL27A, RPL5, RPL7A, RPS19, RPS25, RPS27L, RPS29, RPS3, RPUSD4, RSRC2, S100A14, S100A16, S100A4, S100A6, S100A8, S100A9, S100P, SAA1, SAA2, SAP18, SARAF, SBF1, SCGB2A1, SCO1, SCOC, SEMA4B, SERPINB5, SESTD1, SETD7, SFN, SGCB, SH3GL1, SH3PXD2A, SHPK, SIRPA, SLC25A11, SLC25A37, SLC25A6, SLC27A2, SLC3A1, SLC7A11, SLC7A2, SLC7A5, SLCO4A1, SMAD1, SMU1, SNRPN, SNX1, SOX4, SPAG7, SPATA18, SPG7, SPNS2, SPON2, SPTLC2, SQOR, SRP72, SSR3, STC1, STC2, STK26, STRN4, SYNE2, SYNGR2, SYTL4, TAF1D, TCEAL4, TCF25, TCIM, TGFA, TGM2, THUMPD1, TIMM8B, TKT, TMC5, TMED10, TMED3, TMEM208, TMEM256, TMEM37, TMEM92, TMOD3, TMPRSS13, TNF, TNFAIP1, TNFAIP2, TNFRSF10D, TP53, TPST2, TPT1, TRAPPC2L, TREM1, TSC22D1, TSKU, TTC9, TWIST2, USP10, USP22, USP3, VASP, VCAN, VCP, XBP1, XDH, XPNPEP1, XPO7, YES1, YIPF1, ZBTB18, ZC3H12A, ZDHHC7, ZFP36L1, ZNF276

Column: 13046_2025_3537_MOESM1_ESM.xlsx-Signature_2-ENSEMBL; 13046_2025_3537_MOESM1_ESM.xlsx-Signature_2-SYMBOL
Genes (464): AAMDC, ABCB8, ABCC5, ACAA2, ACSS1, ACTL6A, ACTR3C, ADA, ADISSP, ADRM1, AEN, AIP, AKT1S1, AKT2, ALDH4A1, ALG3, ALG8, ALKBH3, ANGPTL2, ANKRD27, ANXA11, ANXA9, AP1B1, APBA2, APLP1, APMAP, ARHGAP10, ARHGAP29, ARHGAP4, ARHGEF19, ARID3B, ARMC6, ASF1B, ASXL1, ATF5, ATF7IP2, ATOX1, ATP5F1E, ATP6AP1, ATP6V0A1, ATP6V0E2, AUP1, AURKA, B3GNT3, BCAP31, BCL2L12, BID, BLM, BLMH, C11orf24, C19orf47, C1S, C6orf132, CAPG, CAPN1, CAVIN1, CCNE1, CCNQ, CD40, CD59, CD83, CD99L2, CDC25B, CDC6, CDCA5, CDCA7L, CDH3, CDK2AP2, CEBPG, CENPN, CHCHD7, CHMP3, CIC, CLDN11, CLDN6, CLN5, COBLL1, COL25A1, COL4A1, COL4A2, COL9A3, COLGALT1, COMMD1, COTL1, COX6B1, CPAMD8, CR2, CREG1, CRLF1, CS, CSE1L, CTNNBL1, CXCL1, CXCL12, CYB5R3, CYREN, CYTH3, DCPS, DDIAS, DDX27, DHCR24, DHCR7, DIAPH3, DLL3, DMAC2, DMRTA1, DMWD, DNAJC5, DNMT3B, DPP3, DYRK1B, EIF3K, EMG1, EMID1, ERBB4, ERF, EXOSC5, FAM110B, FAM217B, FANCI, FASTKD5, FAU, FBXO17, FBXO2, FCGRT, FDPS, FGFBP3, FGFR3, FGFRL1, FIBP, FIS1, FITM2, FIZ1, FURIN, FUT4, G6PD, GALM, GALNT18, GDE1, GDPD5, GJC1, GLIS2, GPATCH1, GPATCH4, GPI, GPR160, GRSF1, GSDME, GSTM4, GSTO1, GYS1, H3C10, H4C3, HAUS5, HCFC1, HDAC3, HENMT1, HJURP, HM13, HMBS, HMGA1, HOMER3, HOXA1, HOXA7, HOXB7, HOXC4, HOXD9, HSPB6, HYCC1, HYOU1, IDH2, IDH3B, IFT70A, IGF2BP3, IL4I1, IMP3, IMP4, ING1, IQGAP3, JTB, KARS1, KAT5, KCNH2, KCNJ12, KCTD15, KIAA0319L, KLC3, KLRF1, KMT5B, KPTN, KRT80, LAMA1, LAMTOR1, LDLRAD3, LIG1, LIPG, LMO3, LPCAT3, LRCH2, LRFN1, LRR1, LRRN1, LSM14A, LSM2, LSM4, LSM5, LTB, LTBP3, LYRM4, MACC1, MACROD2, MAFA, MAFB, MALSU1, MALT1, MANSC1, MAPK12, MBNL3, MBP, MCFD2, MCM8, MCTS1, MED29, MEIS2, MEN1, MESD, MGAT4A, MGAT5, MGST1, MIDN, MLF2, MMAB, MRPL48, MRPL51, MRPS11, MRPS12, MRPS16, MSN, MSRB1, MTCH2, MTCL1, MTHFD2L, MTMR2, MTURN, MVB12A, MX2, MYBL2, NABP2, NAXE, NCAPG, NDC80, NDUFA13, NDUFA9, NDUFS8, NEDD4L, NFATC2, NFE2L3, NFKBIB, NFKBID, NIPA2, NLK, NLRP2, NMB, NME4, NOD1, NOMO1, NOSIP, NPTN, NPTXR, NR2F6, NSDHL, NUDT1, ORMDL2, OSER1, OVOL1, P3H2, PABPC1L, PAF1, PCYOX1, PDE4A, PEPD, PFDN5, PGAP4, PGP, PHB2, PIF1, PIGM, PIGT, PIH1D1, PIK3AP1, PIMREG, PLEKHG2, PLEKHG4, PLXNA4, PNMA6A, POFUT1, POLR2I, POLR3C, POP4, POP7, POU3F3, PPM1G, PRADC1, PRCP, PRICKLE2, PRKAG1, PROSER3, PRR13, PSD4, PSENEN, PSMA7, PSMD2, PTH2R, PTPN1, PTPRJ, PTPRM, PTRHD1, PYM1, QPRT, RAB22A, RAB5IF, RABAC1, RAD51AP1, RALGAPB, RALY, RASL10B, RBFA, RBM42, RFC3, RFC4, RHEB, RHNO1, RHOBTB3, RHOD, RHPN2, RIMS4, RNF115, RNF26, RNF41, ROBO3, RPL10, RPN2, RTF2, SAE1, SALL1, SARS2, SDR42E1, SEC11C, SEC62, SEMA4F, SEMA6A, SEPHS1, SEPTIN6, SERINC3, SERPINH1, SFT2D2, SH2D2A, SHKBP1, SKA1, SKAP2, SKIL, SLC12A9, SLC16A10, SLC16A6, SLC25A45, SLC29A2, SLC2A4, SLC34A2, SLC37A4, SLC7A1, SLCO3A1, SMAD3, SMIM22, SMIM7, SMOX, SNAP25, SPC24, SPC25, SRSF6, SRSF8, SSBP1, SSR2, SSRP1, STAT1, STAU1, STEAP1B, STK24, STK4, STUB1, SUGP2, SUSD1, SUZ12, SYS1, SYT13, TACC3, TBC1D17, TBC1D30, TBCB, TDRKH, TEAD4, TEX261, TGFBI, THAP12, TIGD3, TIMM50, TIMP3, TINAGL1, TLE4, TM7SF2, TMEM147, TMEM167A, TMEM221, TMEM59L, TMEM97, TMX2, TOMM7, TOX, TOX2, TPX2, TRIM44, TSHZ1, TSN, TSPAN9, TTC17, TTPAL, TUBA1B, TUBB2A, TUBB2B, TUBB6, TUG1, TXNL4A, TYMS, TYRO3, UBA2, UBAC2, UBE2A, UBE2C, UBE2V1, UCHL1, UGGT1, UQCC3, UQCRQ, URI1, USF2, USP5, VGF, VMA21, VOPP1, VPS51, WDR7, WNK1, YIF1B, YTHDF1, YWHAB, ZNF275, ZNF334, ZNF568, ZNF608, ZNF682, ZNF717, ZNF829, ZNF850, ZNF875, ZSCAN5A

Column: 13046_2025_3537_MOESM1_ESM.xlsx-Signature_3-ENSEMBL
Genes (444): AAR2, AARS1, ABCG1, ABHD12, ABL1, ACOX3, ACSF2, ACVR1B, AFDN, AFF2, AGPAT2, AK3, ALPK1, AMD1, ANAPC16, ANG, ANK1, ANKRD42, ANKRD54, ANO1, AOC1, AP1S2, AP3M1, AP3S1, APOE, ARK2C, ARMC3, ARMCX2, ARMCX3, ASMTL, ATP5PF, ATP5PO, ATP6V0E1, ATP6V1D, ATP7A, ATRX, B2M, B4GALT5, BAHCC1, BBC3, BCL3, BCL6, BCL9L, BEX1, BEX3, BLVRB, BRWD3, BTN3A1, CACFD1, CACNA1H, CALM1, CAMK2D, CARS1, CAV2, CBFA2T2, CBX6, CCNG1, CD52, CD99, CDKN1A, CDKN1C, CELF1, CERT1, CETN2, CHCHD1, CHMP2A, CIMAP3, CLDN4, CLDN5, CLSTN1, CNIH4, CNOT8, COL4A5, COL6A2, CPEB4, CPNE1, CREB3L1, CREBRF, CREBZF, CSNK1A1, CSNK1E, CXCL3, DAZAP2, DBP, DDB2, DDR2, DDX17, DDX21, DDX3X, DGAT2, DHFR2, DHRSX, DIP2B, DIP2C, DIPK1B, DLGAP4, DMXL2, DNAH11, DNAH14, DNAJC8, DNAL4, DPM3, DPP7, DPY19L1, DPYSL5, DRG1, DTX3, DUSP18, DYNLRB1, DYNLT1, ECEL1, ECH1, EDEM2, EFHD2, EID2, EID2B, EIF5A2, EMC10, EML1, ENTREP2, EP300, ERGIC3, ESYT1, FAF2, FAM50A, FBL, FBXO27, FECH, FEZ1, FLCN, FLOT2, FMR1, FOXK2, FRA10AC1, FSCN1, FUCA2, FXYD6, GAA, GADD45G, GDF15, GDI1, GET1, GINM1, GLO1, GM2A, GNAZ, GNB1, GNS, GPATCH2, GPNMB, GPSM1, GRB7, GSTM3, GTF2IRD1, GYG2, H1-0, HEXB, HIF1AN, HLA-E, HMOX1, HNRNPL, HNRNPUL1, HPS1, HSD17B14, HTATIP2, HTRA3, IDS, IER3IP1, IFITM2, IGSF8, INAFM1, INHBE, INPPL1, IREB2, ITFG1, ITGA7, KAZN, KDELR2, KIAA0232, KLHL7, KSR1, LARGE1, LDHA, LETMD1, LGR4, LITAF, LMBRD1, LRP1, LRPAP1, LRRC20, LZIC, MAB21L4, MAP3K12, MAP7D2, MAPT, MARCKS, MDK, METRNL, MIEN1, MLF1, MORF4L2, MPC2, MRPS6, MSANTD4, MTHFR, MTPN, MXI1, MYORG, MZF1, NACA, NARS1, NDUFA6, NDUFB11, NDUFS2, NF1, NFE2L1, NIPAL3, NOL4L, NONO, NOTCH1, NRN1, NRXN2, NSUN5, NUMBL, OGA, ONECUT2, P2RX4, PAK4, PANK3, PARK7, PCBP2, PCDH7, PCP4, PCSK1N, PDGFA, PER3, PES1, PFKL, PGGHG, PGRMC1, PHF13, PHGDH, PICALM, PIGS, PIK3C2B, PIK3CD, PINK1, PITX2, PLAAT3, PLAAT4, PLAGL1, PLD3, PLOD1, PLTP, PLXNA1, PNMA3, PNPLA4, POLR1F, POR, PPIC, PPM1A, PRAF2, PRAME, PRKAR1A, PRR14L, PRRG1, PSMC4, PSMD8, PTGDS, PTTG1IP, PXMP4, QSOX1, RAB11FIP4, RAB17, RAB3B, RAB7A, RAC1, RADIL, RAE1, RALGPS2, RBCK1, RBMX2, RBP4, RBX1, RER1, RHBDD2, RHOC, RLIM, RNF11, RNF113A, RNF152, RNF187, RNF4, RP2, RPA3, RPL11, RPL3, RPL39, RPS11, RPS16, RPS6KA2, RRAGD, RSF1, RTCB, RXRA, SAMD4B, SDC1, SDF2, SDF4, SELENOM, SERINC2, SERPINA5, SETD5, SETX, SF3B6, SH3BGRL3, SH3BP2, SIGIRR, SIPA1L2, SIPA1L3, SIRT2, SLC12A7, SLC22A17, SLC2A4RG, SLC30A3, SLC35E2B, SLC67A1, SLC6A8, SLC9A1, SLX9, SMARCA1, SMIM24, SMUG1, SNX11, SNX2, SOD1, SPAG4, SPAG9, SPART, SPIRE1, SPRING1, SQSTM1, SRPK2, SSBP2, STAG2, STK31, STOM, STX18, STX7, STYK1, SUN1, SUPT5H, SURF6, SVIP, SYNJ2BP, SYTL3, TALDO1, TAMALIN, TAX1BP1, TCEAL2, TCTN3, TFCP2, TFG, THOC2, THY1, TIMP2, TINCR, TM9SF4, TMED9, TMEM106B, TMEM176B, TMEM179B, TMEM230, TMEM25, TMEM258, TMEM41B, TMPRSS2, TMUB2, TNFRSF14, TNKS2, TNS3, TPP1, TRIB2, TRIB3, TRIM23, TRPS1, TSPAN1, TSPAN7, TTF1, TTYH3, TUBA4A, U2SURP, UAP1L1, UBA52, UBAC1, UBC, UBE2G2, UBE2R2, UBE2Z, UBLCP1, UBXN10, UCK1, UFD1, UNC119, UNC5B, UQCR10, USP48, USP9X, UTP3, VAMP7, VBP1, VKORC1, VLDLR, VPS26A, VPS8, VTA1, WFS1, WSB1, XIAP, XPR1, XRCC1, XYLT2, YAE1, YARS1, YIPF6, YPEL5, ZBED1, ZDHHC9, ZFP14, ZFP30, ZFP36, ZIC2, ZIC5, ZMAT3, ZMIZ1, ZNF224, ZNF226, ZNF345, ZNF383, ZNF467, ZNF570, ZNF579, ZNF750, ZNF780A

Column: 13046_2025_3537_MOESM1_ESM.xlsx-Signature_3-SYMBOL
Genes (445): AAR2, AARS1, ABCG1, ABHD12, ABL1, ACOX3, ACSF2, ACVR1B, AFDN, AFF2, AGPAT2, AK3, ALPK1, AMD1, ANAPC16, ANG, ANK1, ANKRD42, ANKRD54, ANO1, AOC1, AP1S2, AP3M1, AP3S1, APOE, ARK2C, ARMC3, ARMCX2, ARMCX3, ASMTL, ATP5PF, ATP5PO, ATP6V0E1, ATP6V1D, ATP7A, ATRX, B2M, B4GALT5, BAHCC1, BBC3, BCL3, BCL6, BCL9L, BEX1, BEX3, BLVRB, BRWD3, BTN3A1, CACFD1, CACNA1H, CALM1, CAMK2D, CARS1, CAV2, CBFA2T2, CBX6, CCNG1, CD52, CD99, CDKN1A, CDKN1C, CELF1, CERT1, CETN2, CHCHD1, CHMP2A, CIMAP3, CLDN4, CLDN5, CLSTN1, CNIH4, CNOT8, COL4A5, COL6A2, CPEB4, CPNE1, CREB3L1, CREBRF, CREBZF, CSNK1A1, CSNK1E, CXCL3, DAZAP2, DBP, DDB2, DDR2, DDX17, DDX21, DDX3X, DGAT2, DHFR2, DHRSX, DIP2B, DIP2C, DIPK1B, DLGAP4, DMXL2, DNAH11, DNAH14, DNAJC8, DNAL4, DPM3, DPP7, DPY19L1, DPYSL5, DRG1, DTX3, DUSP18, DYNLRB1, DYNLT1, ECEL1, ECH1, EDEM2, EFHD2, EID2, EID2B, EIF5A2, EMC10, EML1, ENTREP2, EP300, ERGIC3, ESYT1, FAF2, FAM50A, FBL, FBXO27, FECH, FEZ1, FLCN, FLOT2, FMR1, FOXK2, FRA10AC1, FSCN1, FUCA2, FXYD6, GAA, GADD45G, GDF15, GDI1, GET1, GINM1, GLO1, GM2A, GNAZ, GNB1, GNS, GPATCH2, GPNMB, GPSM1, GRB7, GSTM3, GTF2IRD1, GYG2, H1-0, HEXB, HIF1AN, HLA-E, HMOX1, HNRNPL, HNRNPUL1, HPS1, HSD17B14, HTATIP2, HTRA3, IDS, IER3IP1, IFITM2, IGSF8, INAFM1, INHBE, INPPL1, IREB2, ITFG1, ITGA7, KAZN, KDELR2, KIAA0232, KLHL7, KSR1, LARGE1, LDHA, LETMD1, LGR4, LITAF, LMBRD1, LRP1, LRPAP1, LRRC20, LZIC, MAB21L4, MAP3K12, MAP7D2, MAPT, MARCKS, MDK, METRNL, MIEN1, MLF1, MORF4L2, MPC2, MRPS6, MSANTD4, MT-ATP6, MTHFR, MTPN, MXI1, MYORG, MZF1, NACA, NARS1, NDUFA6, NDUFB11, NDUFS2, NF1, NFE2L1, NIPAL3, NOL4L, NONO, NOTCH1, NRN1, NRXN2, NSUN5, NUMBL, OGA, ONECUT2, P2RX4, PAK4, PANK3, PARK7, PCBP2, PCDH7, PCP4, PCSK1N, PDGFA, PER3, PES1, PFKL, PGGHG, PGRMC1, PHF13, PHGDH, PICALM, PIGS, PIK3C2B, PIK3CD, PINK1, PITX2, PLAAT3, PLAAT4, PLAGL1, PLD3, PLOD1, PLTP, PLXNA1, PNMA3, PNPLA4, POLR1F, POR, PPIC, PPM1A, PRAF2, PRAME, PRKAR1A, PRR14L, PRRG1, PSMC4, PSMD8, PTGDS, PTTG1IP, PXMP4, QSOX1, RAB11FIP4, RAB17, RAB3B, RAB7A, RAC1, RADIL, RAE1, RALGPS2, RBCK1, RBMX2, RBP4, RBX1, RER1, RHBDD2, RHOC, RLIM, RNF11, RNF113A, RNF152, RNF187, RNF4, RP2, RPA3, RPL11, RPL3, RPL39, RPS11, RPS16, RPS6KA2, RRAGD, RSF1, RTCB, RXRA, SAMD4B, SDC1, SDF2, SDF4, SELENOM, SERINC2, SERPINA5, SETD5, SETX, SF3B6, SH3BGRL3, SH3BP2, SIGIRR, SIPA1L2, SIPA1L3, SIRT2, SLC12A7, SLC22A17, SLC2A4RG, SLC30A3, SLC35E2B, SLC67A1, SLC6A8, SLC9A1, SLX9, SMARCA1, SMIM24, SMUG1, SNX11, SNX2, SOD1, SPAG4, SPAG9, SPART, SPIRE1, SPRING1, SQSTM1, SRPK2, SSBP2, STAG2, STK31, STOM, STX18, STX7, STYK1, SUN1, SUPT5H, SURF6, SVIP, SYNJ2BP, SYTL3, TALDO1, TAMALIN, TAX1BP1, TCEAL2, TCTN3, TFCP2, TFG, THOC2, THY1, TIMP2, TINCR, TM9SF4, TMED9, TMEM106B, TMEM176B, TMEM179B, TMEM230, TMEM25, TMEM258, TMEM41B, TMPRSS2, TMUB2, TNFRSF14, TNKS2, TNS3, TPP1, TRIB2, TRIB3, TRIM23, TRPS1, TSPAN1, TSPAN7, TTF1, TTYH3, TUBA4A, U2SURP, UAP1L1, UBA52, UBAC1, UBC, UBE2G2, UBE2R2, UBE2Z, UBLCP1, UBXN10, UCK1, UFD1, UNC119, UNC5B, UQCR10, USP48, USP9X, UTP3, VAMP7, VBP1, VKORC1, VLDLR, VPS26A, VPS8, VTA1, WFS1, WSB1, XIAP, XPR1, XRCC1, XYLT2, YAE1, YARS1, YIPF6, YPEL5, ZBED1, ZDHHC9, ZFP14, ZFP30, ZFP36, ZIC2, ZIC5, ZMAT3, ZMIZ1, ZNF224, ZNF226, ZNF345, ZNF383, ZNF467, ZNF570, ZNF579, ZNF750, ZNF780A

Column: 13046_2025_3537_MOESM1_ESM.xlsx-Signature_4-ENSEMBL
Genes (360): AACS, ACO2, ACOT7, ACP1, ADCY5, ADSL, AKAP12, AKIRIN1, ALYREF, ANKRD33B, ANKS1A, ANXA6, AP2B1, APBB2, ARFRP1, ARL2, ASCL2, ASPNAT, ATF3, ATG4B, ATIC, ATP5F1B, B3GALT1, B4GALNT4, BCAT1, BEX2, BICD1, BMP7, BOC, BRD9, BRIX1, C14orf132, C19orf12, C1QTNF3, C5orf22, C8orf33, CABLES1, CACHD1, CAMTA1, CAP1, CCDC127, CCDC47, CCDC91, CCNY, CCT3, CCT5, CDC123, CDK16, CDON, CELF4, CHGA, CHST1, CKB, CLDN3, CLIP3, CLPTM1L, COL26A1, COL5A2, COPZ1, COX14, COX5B, COX6A1, COX7C, CPSF1, CPT1C, CRABP1, CRABP2, CRACR2B, CTCFL, CTPS1, CYC1, CYRIB, CYYR1, DBN1, DCTN1, DDX18, DDX52, DEAF1, DFFA, DLG4, DNAJC11, DNAJC18, DNAJC21, DNMT3A, DOC2B, DPH2, DPH5, DRC11, DROSHA, DUS1L, DUSP14, EBNA1BP2, ECHDC1, ECRG4, EEF1D, EFEMP2, EGFLAM, EIF3D, EIF3I, EIF4E2, EIF5B, EIPR1, EMILIN2, EMX2, ETFRF1, EXOC3, EXT1, F2R, FAM117B, FAM171A2, FAM216A, FGF18, FHDC1, FIGNL2, FKBP10, FKBP4, FMNL3, FRG1, FSD1, FZD3, FZD4, GAB2, GDF11, GDPD1, GFRA1, GNA11, GOLGB1, GPX7, GREB1, GRINA, HDAC1, HDLBP, HIF3A, HIGD2A, HMGA2, HOXD4, HSF1, HSPA2, IMPACT, ING5, IPO9, ITIH5, ITM2C, KANK4, KATNAL1, KCNG1, KCNJ4, KCNK15, KCNK9, KCNT1, KDM2B, KEAP1, KIF1A, KIF5C, KIFC2, KLC1, KLF11, KLHDC8B, KLHL35, KPNA2, KPNA6, LGI2, LHX1, LIAT1, LIMCH1, LONRF2, LRBA, LRPPRC, LRRC47, LTBP4, LYPLAL1, MAGED1, MAGEH1, MAL, MARCHF6, MCRIP1, MDN1, MED10, MED28, MEIOC, MERTK, MEX3A, MMS19, MPPED2, MRPL12, MRPL17, MRPL45, MRPS30, MRPS5, MSANTD7, MTAP, MTRR, MXD4, MYCL, MYH9, MYL6B, MYLK, NAA50, NALF2, NAP1L4, NCBP2, NCBP2AS2, NDUFA10, NDUFB5, NDUFB9, NDUFC2, NF2, NFYC, NICOL1, NIF3L1, NIPBL, NIPSNAP1, NMNAT2, NOLC1, NPM3, NSRP1, NSUN2, NUCLEOLIN, NUP43, NUP88, OGDHL, OTULIN, P3H4, PALM, PATZ1, PAX2, PCBP4, PCDHB2, PCGF2, PCMT1, PDCD2, PDCD6, PFKM, PFKP, PGS1, PHAF1, PHKA2, PHRF1, PIANP, PITRM1, PKP2, PLCXD1, PLEKHB2, PLEKHG4B, PNMA8A, PNOC, POLR1B, POLR2E, PPAT, PREPL, PREX1, PRKAA1, PRPF40A, PRPF6, PSMD1, PSMD13, PSME3, PSPC1, PTCD3, PTDSS2, PTPN14, PUM1, RAB11FIP2, RAB29, RAB6B, RAC3, RAI14, RAI2, RAPGEF3, RARS1, RBM38, RCOR3, RERG, REST, RFX5, RHOQ, RMND5A, RMP64, RNF139, RNF181, RNF212, RPL27, RPL29, RPL35A, RPL37A, RPS13, RPS6KC1, RTN4, SALL2, SAMD4A, SCUBE3, SCX, SDHA, SDK2, SELENBP1, SELENOP, SEMA3F, SEMA6C, SEPTIN2, SESN3, SKIDA1, SLC15A4, SLC30A1, SLC33A2, SLC7A6, SLFN11, SMARCA4, SMARCC2, SOX11, SOX12, SPAG17, SRD5A1, SRD5A3, ST13, STIP1, STK25, SYNRG, SYT1, TAGLN, TBCK, TCEA2, TCEAL5, TCP1, TENM4, THOC5, TIMCC, TIMM10B, TMEM131, TMEM9, TMTC1, TOMM22, TOP1MT, TP53INP1, TPM2, TRIO, TRIP13, TRNP1, TRO, TSPAN18, TSPYL1, TXN2, UBE2H, UPF2, USP46, UVRAG, UXS1, WASF1, WASHC5, WDR3, XKR6, XRCC5, XRCC6, XXYLT1, YME1L1, ZFTA, ZMPSTE24, ZNF251, ZNF423, ZNF512, ZNF70

Column: 13046_2025_3537_MOESM1_ESM.xlsx-Signature_4-SYMBOL
Genes (359): AACS, ACO2, ACOT7, ACP1, ADCY5, ADSL, AKAP12, AKIRIN1, ALYREF, ANKRD33B, ANKS1A, ANXA6, AP2B1, APBB2, ARFRP1, ARL2, ASCL2, ASPNAT, ATF3, ATG4B, ATIC, ATP5F1B, B3GALT1, B4GALNT4, BCAT1, BEX2, BICD1, BMP7, BOC, BRD9, BRIX1, C14orf132, C19orf12, C1QTNF3, C5orf22, C8orf33, CABLES1, CACHD1, CAMTA1, CAP1, CCDC127, CCDC47, CCDC91, CCNY, CCT3, CCT5, CDC123, CDK16, CDON, CELF4, CHGA, CHST1, CKB, CLDN3, CLIP3, CLPTM1L, COL26A1, COL5A2, COPZ1, COX14, COX5B, COX6A1, COX7C, CPSF1, CPT1C, CRABP1, CRABP2, CRACR2B, CTCFL, CTPS1, CYC1, CYRIB, CYYR1, DBN1, DCTN1, DDX18, DDX52, DEAF1, DFFA, DLG4, DNAJC11, DNAJC18, DNAJC21, DNMT3A, DOC2B, DPH2, DPH5, DRC11, DROSHA, DUS1L, DUSP14, EBNA1BP2, ECHDC1, ECRG4, EEF1D, EFEMP2, EGFLAM, EIF3D, EIF3I, EIF4E2, EIF5B, EIPR1, EMILIN2, EMX2, ETFRF1, EXOC3, EXT1, F2R, FAM117B, FAM171A2, FAM216A, FGF18, FHDC1, FIGNL2, FKBP10, FKBP4, FMNL3, FRG1, FSD1, FZD3, FZD4, GAB2, GDF11, GDPD1, GFRA1, GNA11, GOLGB1, GPX7, GREB1, GRINA, HDAC1, HDLBP, HIF3A, HIGD2A, HMGA2, HOXD4, HSF1, HSPA2, IMPACT, ING5, IPO9, ITIH5, ITM2C, KANK4, KATNAL1, KCNG1, KCNJ4, KCNK15, KCNK9, KCNT1, KDM2B, KEAP1, KIF1A, KIF5C, KIFC2, KLC1, KLF11, KLHDC8B, KLHL35, KPNA2, KPNA6, LGI2, LHX1, LIAT1, LIMCH1, LONRF2, LRBA, LRPPRC, LRRC47, LTBP4, LYPLAL1, MAGED1, MAGEH1, MAL, MARCHF6, MCRIP1, MDN1, MED10, MED28, MEIOC, MERTK, MEX3A, MMS19, MPPED2, MRPL12, MRPL17, MRPL45, MRPS30, MRPS5, MTAP, MTRR, MXD4, MYCL, MYH9, MYL6B, MYLK, NAA50, NALF2, NAP1L4, NCBP2, NCBP2AS2, NDUFA10, NDUFB5, NDUFB9, NDUFC2, NF2, NFYC, NICOL1, NIF3L1, NIPBL, NIPSNAP1, NMNAT2, NOLC1, NPM3, NSRP1, NSUN2, NUCLEOLIN, NUP43, NUP88, OGDHL, OTULIN, P3H4, PALM, PATZ1, PAX2, PCBP4, PCDHB2, PCGF2, PCMT1, PDCD2, PDCD6, PFKM, PFKP, PGS1, PHAF1, PHKA2, PHRF1, PIANP, PITRM1, PKP2, PLCXD1, PLEKHB2, PLEKHG4B, PNMA8A, PNOC, POLR1B, POLR2E, PPAT, PREPL, PREX1, PRKAA1, PRPF40A, PRPF6, PSMD1, PSMD13, PSME3, PSPC1, PTCD3, PTDSS2, PTPN14, PUM1, RAB11FIP2, RAB29, RAB6B, RAC3, RAI14, RAI2, RAPGEF3, RARS1, RBM38, RCOR3, RERG, REST, RFX5, RHOQ, RMND5A, RMP64, RNF139, RNF181, RNF212, RPL27, RPL29, RPL35A, RPL37A, RPS13, RPS6KC1, RTN4, SALL2, SAMD4A, SCUBE3, SCX, SDHA, SDK2, SELENBP1, SELENOP, SEMA3F, SEMA6C, SEPTIN2, SESN3, SKIDA1, SLC15A4, SLC30A1, SLC33A2, SLC7A6, SLFN11, SMARCA4, SMARCC2, SOX11, SOX12, SPAG17, SRD5A1, SRD5A3, ST13, STIP1, STK25, SYNRG, SYT1, TAGLN, TBCK, TCEA2, TCEAL5, TCP1, TENM4, THOC5, TIMCC, TIMM10B, TMEM131, TMEM9, TMTC1, TOMM22, TOP1MT, TP53INP1, TPM2, TRIO, TRIP13, TRNP1, TRO, TSPAN18, TSPYL1, TXN2, UBE2H, UPF2, USP46, UVRAG, UXS1, WASF1, WASHC5, WDR3, XKR6, XRCC5, XRCC6, XXYLT1, YME1L1, ZFTA, ZMPSTE24, ZNF251, ZNF423, ZNF512, ZNF70
